Paper: PMC4384469
Gene lists read by software from the paper's tables and supplementary files (Rummagene). Names were converted to human gene symbols, whatever the organism studied; row order is not kept.

Column: v1.xml-Table_1-H_sapiens
Genes (9): CDC27, CDC16, CDC26, APC2, ANAPC5, ANAPC13, ANAPC10, CDC23, ANAPC11

Column: v1.xml-Table_1-T_brucei
Genes (6): APC2, ANAPC11, GTF3A, CDC27, CDC23, CDC16
